Source: Rummagene, which extracts columns of genes from supplementary tables. Genes are given as human symbols even where the study used another organism, and not in the table's order.

Genes (19): IFNAR2, IL1B, IFIT1, CXCL10, CCL4, IFNB1, IL1A, IFIT3, TLR7, GAPDH, CXCL11, ISG20, IL6, TNFSF10, TNF, IFNAR1, IFIT2, CCL2, CCL3
Column: 10787_2019_Article_610.nxml--Gene
Caption: to genomic loci TSS using a computational approach with Pscan software (Zambelli et al. **2**)  Top 50 IRF1- and IRF7-binding motif sequences of co-induced genes in PM cells (log2 FC ≥ 2, and P ≤ 0.001)IRF1 occurrence position distribution (score ≥ 0.791)CD274MX2PARP10TRIM21CDK6IFIT1IFIT1BL2PARP14IFIT3IFIT3BTRIM26IL27IL15OAS3MX1CCRL2CXCL11PARP9CCL8OASL2CASP12CCL5IL6OASL1TRIM13CXCL10CCL2CASP1CD47CD40IFIT2CD180CCL12MMP13IL1APARP8IFITM3IL11CCL7OAS2MMP10MMP8CASP4MMP28IL12BTRIM34BCCL4TNFCASP7CX3CL1IRF7 occurrence position distribution (score ≥ 0.799)GBP7ISG15DUSP28NOS2IRG1TRIM14TLR2IFI44DUSP2CXCL16ISG20CD38CXCL1TLR1MMP3CD69TRIM25CXCL13IFI204IL10TLR3IL1R1

Genes (66): CD47, IFI44, CASP12, TLR1, IFIT1, CD180, CCRL2, MMP13, IL6, CX3CL1, CD40, PARP14, DUSP2, ISG15, CCL5, MX2, IFIT2, TRIM13, CXCL1, IL11, CD274, CDK6, CASP1, CCL8, IL15, NOS2, IL1R1, PARP8, MMP3, CXCL11, CD69, IL1A, ISG20, DUSP28, OASL, CXCL13, MMP28, CCL4, TRIM14, MX1, TLR3, CCL2, IFIT3, CCL7, CXCL16, PARP10, MMP10, IFITM3, CASP7, TNF, GBP7, IL27, OAS2, CASP4, TRIM21, TLR2, CD38, IL10, CXCL10, TRIM25, ACOD1, OAS3, MMP8, IL12B, PARP9, TRIM26
Column: 10787_2019_Article_610.nxml--Gene_symbol

Paper: PMC7087773
